Paper: PMC12439176
Source: Rummagene, which extracts columns of genes from supplementary tables. Genes are given as human symbols even where the study used another organism, and not in the table's order.

Column: ADB-30-e70088-s001.pdf-0-Analyte; ADB-30-e70088-s001.pdf-2-Biomarker
Genes (10): BDNF, CCL11, CCL2, HMGB1, IL17A, IL18, IL3, IL5, IL6, IL7
